Source: Rummagene, which extracts columns of genes from supplementary tables. Genes are given as human symbols even where the study used another organism, and not in the table's order.

Genes (144): ALG14, ARPC3, ATP5F1D, ATP5F1E, ATP5IF1, ATP5ME, ATP5MG, ATP5MJ, ATP5MK, ATP6V0E1, BLOC1S1, C14orf119, C19orf53, CCDC12, CETN2, CETN3, CHCHD1, CHCHD5, CHMP2A, CIRSR, COA5, COMMD1, COPS9, COX16, COX17, COX6A1, COX6B1, COX7A2, COX7B, COX7C, COXFA4, CZIB, DERL2, DGUOK, DNAJC19, DORIP1, DPM3, DYNLRB1, EDF1, EEF1AKMT1, ELOB, EMC4, EMC7, ERH, EXOSC1, FAM162A, FUNDC1, GNPTG, GTF2A2, GTF2H5, HIGD2A, IFT43, KGD4, KRTCAP2, LAMTOR2, LAMTOR4, LSM5, LYPLAL1, MCEE, MED11, METTL26, MGST2, MICOS10, MORN2, MRPL22, MRPL32, MRPL41, MRPL53, MRPL54, MRPL57, MSRB2, MTHFS, MTIF3, MTLN, NAA38, NDUFA1, NDUFA12, NDUFA13, NDUFA2, NDUFA3, NDUFA5, NDUFA7, NDUFA8, NDUFB1, NDUFB10, NDUFB2, NDUFB4, NDUFB8, NDUFC1, NDUFS3, NDUFV2, NEDD8, NENF, OST4, PARK7, PFDN1, PFDN5, PIN4, PYM1, RAB4B, RBX1, RNF181, RNF7, ROMO1, RPL24, RPL36AL, RPS27L, RTRAF, RWDD1, SEC61B, SELENOK, SERF2, SIRT3, SLIRP, SMDT1, SMIM11, SMIM7, SNRNP35, SOD1, SRP14, SRP19, SS18L2, SYF2, SYNC, TBCA, THAP3, TMA7, TMEM219, TMEM256, TMEM50A, TMEM60, TOMM7, TRAPPC5, TSLIG1, TXNDC17, UBL5, UQCR11, UQCRQ, USE1, VAMP8, WDR83OS, YAE1, ZCRB1, ZNHIT1
Column: 43018_2022_510_MOESM2_ESM.xlsx-Tab_53_-_Supplementary_Table_7h-Unnamed_3
Caption: activities as general features for BRCA categorization (Extended Data Fig. 8a,b and Supplementary Tables **1f,g**)  Supplementary Tables 1–12

Genes (147): ABCA2, ABCC8, ADGRL1, AFF3, AJM1, AMER3, ANKRD24, ANKS1B, AP3B2, APLP1, ARSG, ASB16, ASPHD1, ASTN2, ATP1A3, ATP6AP1, ATP6V0A1, BRSK2, BSN, CACNA2D2, CAMK2N2, CARMIL3, CFAP61, CHGB, CHRNB2, CLCN3, CPLX1, CPLX2, CYB5D2, DACH1, DISP2, DNAJC6, EEF1A2, EHD3, ELMO3, EML2, FBXL16, FGF12, FOXA1, FRY, FSTL4, GATA3, GDAP1, GDPD1, GLCE, GLRB, GNAO1, GNG4, GOLGA7B, GSE1, H4C16, HCN2, ICA1L, IGF1R, IGSF9B, IQSEC2, JAKMIP3, KCNC1, KCND3, KCNH2, KCNH6, KCNK3, KIF5A, KSR2, LRTM2, MADD, MAML3, MANEAL, MAP3K12, MAP9, MAPK8IP1, MAPK8IP2, MAPRE3, MAST1, MBLAC2, MIGA1, MOAP1, MYT1, NALF2, NBR1, NECAP1, NRXN1, NSG2, OTUD7A, P4HTM, PARD6A, PCLO, PCYOX1, PEX5L, PHF21B, PPIP5K1, PPM1E, PREPL, PSD, PTPRN2, RAB39B, RAB3A, RELL1, RERG, RIMS2, RPH3AL, RTBDN, RTN2, RUNDC3A, SARM1, SCAMP1, SCAMP5, SCAPER, SEC14L5, SERINC3, SETBP1, SEZ6, SEZ6L, SEZ6L2, SLC45A1, SLC8A2, SMPD3, SNAP25, SPRYD3, SPTBN4, SRRM3, STMN3, STXBP1, SYN1, SYP, SYT4, SYT5, SYT7, TERF2IP, TLCD3B, TMEM121B, TMEM145, TMEM151A, TMEM181, TMEM198, TMPRSS6, UNC13A, USP30, VTN, WDR17, WDR31, WDR35, XKR7, ZNF24, ZNF396, ZSWIM5, ZXDA
Column: 43018_2022_510_MOESM2_ESM.xlsx-Tab_53_-_Supplementary_Table_7h-Unnamed_6
Caption: activities as general features for BRCA categorization (Extended Data Fig. 8a,b and Supplementary Tables **1f,g**)  Supplementary Tables 1–12

Genes (150): ANLN, ARHGAP11A, ARHGAP11B, ARHGEF39, ASF1B, ASPM, ATAD2, ATAD5, AURKA, AURKB, BLM, BUB1, BUB1B, CCNA2, CCNB2, CCNE2, CCNF, CDC20, CDC25A, CDC25C, CDC45, CDC6, CDCA2, CDCA3, CDCA5, CDCA8, CDK2, CDT1, CENPA, CENPE, CENPF, CENPI, CENPL, CENPO, CEP55, CIP2A, CIT, CKAP2L, CLSPN, DEPDC1, DEPDC1B, DIAPH3, DLGAP5, DNA2, DONSON, DSCC1, DTL, E2F1, E2F2, E2F7, E2F8, ECT2, ERCC6L, ESCO2, ESPL1, EXO1, EZH2, FANCA, FANCB, FANCD2, FBXO5, FEN1, FOXM1, GINS1, GTSE1, HASPIN, HELLS, HJURP, HMMR, HROB, INCENP, IQGAP3, KIF11, KIF14, KIF15, KIF18A, KIF18B, KIF20A, KIF20B, KIF23, KIF2C, KIF4A, KIF4B, KIFC1, KNL1, KPNA2, LIN9, LMNB1, MAD2L1, MCM10, MCM2, MCM4, MCM7, MELK, MKI67, MTBP, MYBL2, NCAPD2, NCAPG, NCAPG2, NCAPH, NDC80, NEIL3, NEK2, NUF2, NUSAP1, ORC1, PARPBP, PIMREG, PKMYT1, PLK1, PLK4, POLQ, PRC1, PRR11, RACGAP1, RAD51, RAD51AP1, RAD54B, RAD54L, RUMY1, SACK1D, SASS6, SGO1, SGO2, SKA1, SKA3, SKP2, SMC2, SPAG5, SPC24, SPDL1, STIL, TCF19, TICRR, TIMELESS, TMPO, TONSL, TOP2A, TPX2, TRIP13, TROAP, TTK, TUBA1B, UBE2C, WDHD1, WDR62, XRCC2, ZNF367, ZWINT
Column: 43018_2022_510_MOESM2_ESM.xlsx-Tab_53_-_Supplementary_Table_7h-Unnamed_9
Caption: activities as general features for BRCA categorization (Extended Data Fig. 8a,b and Supplementary Tables **1f,g**)  Supplementary Tables 1–12

Genes (140): ABAT, ABLIM3, ACOT4, AFF3, AGR3, ALG14, ALKBH7, ANAPC13, ANKHD1, ANXA9, ARL1, ARSG, ATOSA, ATP5MC2, ATRAID, AUH, AZGP1, BAD, BBOF1, BCDIN3D, BTD, BTF3, C12orf57, CCDC170, CCDC24, CFAP36, CFAP68, CHCHD5, CHMP2A, CIRBP, COA3, COA5, COX14, COX5B, COX6A1, COX7C, CYB561D2, CYB5A, CYB5D2, DNAAF19, DNAI7, DRC3, DYNC2LI1, DYNLRB2, ECI2, EEF1AKMT1, ELOVL5, ENPP5, ETFRF1, FAAH2, FAM120AOS, FAM174A, FAM241A, FBXO36, FBXO4, FIS1, FSIP1, GAMT, GMPR2, GON7, HDAC11, HEXIM2, HINT2, HMGCL, HSD17B8, IFT43, IFT46, IGBP1, IL6ST, IQCK, KGD4, KLHDC9, LAMTOR4, LZTFL1, MAGED2, MCEE, MDP1, MFAP1, MGST2, MICOS13, MMEL1, MRPL22, MRPL54, MRPS14, MYL5, NAA38, NAT1, NDUFA13, NDUFA3, NDUFA7, NDUFAF1, NDUFC1, NEK11, NFU1, NOSTRIN, NPRL2, NUDT16L1, OSCP1, PARK7, PEX11G, PHOSPHO2, PIERCE1, PIGH, PIGV, PNPLA4, POLR2L, PPP1R12B, PRRG2, PSENEN, RAB17, RABEP1, RBKS, RDH5, RERG, RSPH1, RUNDC1, SETD9, SIAH2, SKP1, SMIM7, SPCS1, SPR, SWSAP1, SYBU, TBC1D9, TCTN1, TMA7, TMBIM4, TMEM116, TMEM144, TMEM59, UBL5, UQCRQ, VPS25, XAB2, XBP1, YBEY, ZG16B, ZNF552, ZNF688
Column: 43018_2022_510_MOESM2_ESM.xlsx-Tab_55_-_Supplementary_Table_7j-Unnamed_3
Caption: activities as general features for BRCA categorization (Extended Data Fig. 8a,b and Supplementary Tables **1f,g**)  Supplementary Tables 1–12

Genes (141): ABCA2, ABCC8, ABHD14A, ACTL6B, ADGRL1, AHI1, ANK1, ANKRD24, AP3B2, APH1B, APLP1, ASPHD1, ASTN2, ATP6AP1, ATP6V0A1, BEX1, BRSK2, BSN, CA11, CACNA2D2, CALM1, CAMK2B, CAMK2N2, CARMIL3, CDK5R2, CELF6, CELSR3, CHGA, CHGB, CKMT1B, COQ10A, CPB1, CPLX1, CRMP1, DCLK1, DDX25, DISP2, DISP3, DNAJC27, DPYSL4, DTX3, ECSIT, EEF1A2, EFCAB6, ELMO3, ENKD1, FBLL1, FBXL15, GLDN, GLRB, GLS2, GNAO1, GNG4, GPRIN1, GRIA2, GRM4, HOGA1, HPCA, HSPA5, ICA1L, IGSF9B, JAKMIP3, KCNH2, LIN7B, LRRC24, MADD, MANEAL, MAPK8IP1, MAPK8IP2, MAPRE3, MAST1, MMP24, MORN4, MYT1, NAPB, NFASC, NMNAT2, NPDC1, NRXN1, NSG2, OGDHL, P4HTM, PARD6A, PARP6, PCSK1, PHF21B, PHGR1, PLAT, PODXL2, POMT2, PPIP5K1, PSD, PTPRN2, REEP2, RELL2, RHBDD2, RIC3, RIMS2, ROBO2, RSPH1, RTBDN, RTN2, SCAMP5, SCG2, SCG3, SCGN, SERP2, SERPINI1, SEZ6, SEZ6L, SEZ6L2, SLC25A4, SLC8A2, SMC1A, SMPD3, SNAP25, SPTBN4, SRGAP3, SRRM3, STMN3, STX1A, STXBP1, SYN1, SYNGR1, SYP, SYT13, SYT4, SYT7, TCEA2, TERF2IP, TLCD3B, TMEM121B, TMEM145, TMEM151A, TMEM181, TMEM198, TMEM63C, TMPRSS6, TOLLIP, VGF, VTN
Column: 43018_2022_510_MOESM2_ESM.xlsx-Tab_55_-_Supplementary_Table_7j-Unnamed_6
Caption: activities as general features for BRCA categorization (Extended Data Fig. 8a,b and Supplementary Tables **1f,g**)  Supplementary Tables 1–12

Genes (147): ANLN, ASF1B, ASPM, ATAD2, AUNIP, AURKA, AURKB, BIRC5, BLM, BUB1, C5orf34, CCNA2, CCNB1, CCNB2, CCNE2, CDC20, CDC25A, CDC25C, CDC45, CDCA2, CDCA3, CDCA5, CDCA8, CDK1, CDK2, CDKN3, CENPA, CENPE, CENPF, CENPI, CENPK, CENPL, CENPN, CENPO, CEP55, CHEK1, CIP2A, CKAP2L, CKS1B, CKS2, CSE1L, DDIAS, DEPDC1B, DKC1, DLGAP5, DNAJC9, DONSON, DTL, E2F2, E2F7, ECT2, ERCC6L, ESPL1, EXO1, EZH2, FANCD2, FANCI, FBXO5, FEN1, FOXM1, GMPS, GPSM2, H2AZ1, HELLS, HJURP, HMMR, HROB, KIF11, KIF14, KIF15, KIF18A, KIF20A, KIF23, KIF2C, KIF4A, KIFC1, KNTC1, LIN9, LMNB1, MAD2L1, MASTL, MCM10, MCM2, MCM3, MCM4, MCM6, MCM7, MELK, MKI67, MND1, MSH6, MTBP, NCAPG, NCAPG2, NDC80, NEIL3, NEK2, NEMP1, NUF2, NUP107, NUP205, NUSAP1, OIP5, ORC6, PARPBP, PBK, PCLAF, PIMREG, PKMYT1, PLK1, PLK4, POC1A, POLE2, POLQ, PRC1, PRR11, PTTG1, RACGAP1, RAD51AP1, RAD54B, RAD54L, RFC4, RFC5, RUMY1, SACK1D, SGO1, SGO2, SPC25, SPDL1, STIL, STMN1, TEDC2, TICRR, TIMELESS, TMPO, TOP2A, TPX2, TRIP13, TROAP, TTK, TUBA1C, TYMS, UBE2C, UBE2S, UBE2T, UNG, ZWINT
Column: 43018_2022_510_MOESM2_ESM.xlsx-Tab_55_-_Supplementary_Table_7j-Unnamed_9
Caption: activities as general features for BRCA categorization (Extended Data Fig. 8a,b and Supplementary Tables **1f,g**)  Supplementary Tables 1–12

Genes (150): ADAM15, ADCK5, ALDOA, AP5B1, ARMC7, ATP5PD, BBLN, C8orf33, C8orf82, CAPN14, CARD14, CASKIN1, CASKIN2, CCDC116, CLBA1, CYB561D1, CYC1, DCST1, DENND2C, DENND6B, DHRS4, DSG3, E4F1, EEF2KMT, ELOB, ELOVL1, EPS8L1, EPS8L2, EVPL, EXOC7, FAM110A, FBF1, FBXL6, FDXR, FGFR3, FHIP1A, FOXH1, FRMD8, FUT3, FUT6, GALK1, GBP6, GGA3, GLI4, GPHN, GPR15LG, GRHL1, GSTZ1, HGH1, HMOX2, HRAS, HSF1, IFI27L2, IFT43, IKBKB, IL38, IPO13, IRX5, ITGB4, JPT1, KCTD2, KCTD5, KIFC2, KLF4, KRT32, LDAF1, LRRC24, MAB21L3, MAL2, MALL, MAP3K9, MDP1, MISP3, MLST8, MOSPD3, MROH1, MRPL38, MRPS7, NAT9, NECTIN1, NHERF1, NIBAN2, NLRX1, NOXRED1, NUDT8, OTUB2, OVOL1, PACSIN3, PANO1, PDPK1, PGAP2, PIGH, PLEKHG3, PLXNB1, PPM1J, PPP1R16A, PRPSAP1, PRR22, PRSS27, PUF60, PYCR3, RAB40C, RABGGTA, RECQL5, RNF39, ROGDI, RPS29, RPUSD1, SACK1H, SHARPIN, SLC20A2, SLC25A10, SLC25A52, SLC33A2, SLC67A1, SMIM5, SMOX, SOWAHB, SPRR3, ST6GALNAC2, STAP2, SYTL1, TACSTD2, TCAF2, TGM1, TMEM184A, TMEM40, TMEM94, TMPRSS11B, TRAF7, TRIM29, TSEN54, TSPO, TSR3, TTC9, UBE2O, VPS28, WBP2, WDR24, WFIKKN1, WNK4, ZACN, ZBTB42, ZDHHC5, ZFTRAF1, ZFYVE21, ZNF688, ZNF696, ZNF7, ZSWIM1
Column: 43018_2022_510_MOESM2_ESM.xlsx-Tab_58_-_Supplementary_Table_7m-Unnamed_3
Caption: activities as general features for BRCA categorization (Extended Data Fig. 8a,b and Supplementary Tables **1f,g**)  Supplementary Tables 1–12

Genes (150): ANAPC1, ANKRD13B, ARHGAP11A, ASPM, ATAD5, AUNIP, BLM, BRCA1, BUB1, BUB1B, C17orf75, C18orf54, CASP8AP2, CCDC138, CCDC150, CCNB2, CDC25A, CDC25C, CDC45, CDC6, CDCA3, CEBPZ, CENPA, CENPE, CENPF, CENPL, CENPS, CEP152, CEP76, CEP78, CEP85, CHRNA5, CIT, CKAP2L, CLCN2, COQ3, DARS2, DBF4B, DEPDC1, DEPDC1B, DEPDC4, DHX9, DSCC1, DTL, E2F7, ECT2, EME1, EPCAM, ESCO2, ESPL1, EXO1, EZH2, FANCB, FANCC, FANCD2, FANCI, FANCL, FBXO5, FEN1, FIRRM, GINS1, GMPS, GPN3, GTSE1, HJURP, ILF2, IMMT, IQGAP3, KIF11, KIF14, KIF15, KIF18B, KIF22, KIF23, KIF4A, KIFC1, KNL1, KNOP1, KNSTRN, LIN9, MCM6, MIS18A, MMS22L, MPHOSPH10, MSH2, NCAPG2, NCAPH, NDC80, NEMP1, NUF2, NUP35, NUP37, OIP5, ORC6, OVOL2, PARPBP, PAXIP1, POLA1, POLR2D, PRC1, PRIM1, PSMC3IP, RACGAP1, RAD51, RANBP1, REXO5, RFC4, RFC5, RMND5A, RNASEH2A, RPP40, RUMY1, SASS6, SCML2, SGO1, SGO2, SKA1, SKA3, SMC2, SMC4, SNRPD1, SPAG5, SPC24, SPC25, TADA1, TDG, TEDC2, TFAP4, TIMELESS, TMEM177, TMEM97, TOM1L1, TOP2A, TOPBP1, TPX2, TRAIP, TRIM45, TROAP, TSN, TTK, UNG, UQCC6, USP39, XPO1, XRCC2, ZC3H8, ZNF367, ZNF670, ZRANB3, ZWILCH
Column: 43018_2022_510_MOESM2_ESM.xlsx-Tab_58_-_Supplementary_Table_7m-Unnamed_6
Caption: activities as general features for BRCA categorization (Extended Data Fig. 8a,b and Supplementary Tables **1f,g**)  Supplementary Tables 1–12

Genes (130): ABI3, ABR, ACOX2, AGAP2, AIF1, ANKFY1, ANKRD44, ANTXR2, ANXA5, ANXA6, AP2M1, APBB1IP, ARHGAP25, ARHGAP30, ARHGEF6, ARL6IP5, ARPC5, ATP6V1B2, ATP6V1E1, BIN1, BMP2K, CAB39, CAP1, CAPG, CARD8, CASP4, CD163, CD180, COTL1, CTSL, DAB2, DENND3, DOCK11, DOCK2, DOCK4, DOCK8, DOK3, DPYD, DPYSL2, EIF4E3, ELMO1, ELMO2, EMP3, EPS15, FAM114A2, FGD2, FLI1, FMNL1, GAS7, GIT2, GLIPR1, GLIPR2, GPRIN3, HNMT, ICAM1, IFI30, IL16, ILK, INPP5D, IQGAP2, ITPR1, JAK1, KCTD12, LAIR1, LBH, LCP2, LIMS1, LPXN, MECP2, MICAL1, MYO1F, MYO1G, NAIP, NCKAP1L, NECAP2, NNMT, PARVG, PDXK, PICALM, PLCB2, PLCL2, PLEKHO2, PLXNC1, PPP1R12C, PPP1R18, PREX1, PRKCB, PSAP, PSTPIP1, RASA3, RASAL3, RASL12, RBPMS, RFTN1, RGS3, RIN3, RMDN2, RUFY1, SAMHD1, SASH3, SEC31A, SH3BGRL, SH3KBP1, SIPA1, SMAP2, SNX2, SOD2, SPI1, SSH1, STAB1, STK10, SYNE1, SYNJ1, SYNPO, TBC1D2B, TBXAS1, TGFBR2, TGM2, THEMIS2, TNIP2, TYROBP, UBA7, VASN, VAV1, VAV3, VPS13C, WDR81, WDR91, WIPF1, ZEB2
Column: 43018_2022_510_MOESM2_ESM.xlsx-Tab_60_-_Supplementary_Table_7o-Unnamed_1
Caption: activities as general features for BRCA categorization (Extended Data Fig. 8a,b and Supplementary Tables **1f,g**)  Supplementary Tables 1–12

Genes (150): ABHD11, ACAD10, ACOX1, ADCK5, AHSA1, ALDOA, ALKBH1, ARPC1A, ATP13A4, ATP5F1A, ATP5F1B, ATP5F1C, ATP5ME, ATP5MJ, ATP5PB, ATP5PD, ATP5PF, ATP5PO, BSG, C8orf82, CADM4, CALML3, CDC50B, CHURC1-FNTB, CLDN7, COMTD1, COQ6, COX4I1, COX5A, COX5B, COX6C, COX7A2, COX7A2L, CYC1, DLST, DMAC2L, DNAJA3, ELOVL1, FAM162A, FAM91A1, FDXR, FHIP1A, FUT3, GADD45GIP1, GBP6, GOLGA7, GPHN, GRHL3, GRPEL1, GSTP1, GSTZ1, HIGD1A, HK2, HMGCL, HOOK1, HSPB1, IBA57, IL36RN, IMMT, ISCA2, KLF4, LLGL2, MAP7, MARK2, MCAT, MCCC2, MDH2, MEMO1, METTL8, MRPL11, MRPL15, MRPL4, MRPL43, MRPL46, MRPL48, MRPL50, MRPL58, MRPS15, MRPS17, MRPS18B, MRPS21, MRPS22, MRPS25, MRPS26, MRPS34, MT-ATP8, MT-CO2, MTRF1L, NDRG1, NDUFA5, NDUFAB1, NDUFB6, NHERF1, NHSL1, NIPSNAP1, NLRX1, NT5C, NUDT8, OGDH, OXR1, PAK1, PAX9, PDHX, PDP1, PGAM1, PLXNB1, PTCD3, PTPN3, PYCR3, RELCH, RGMA, RIDA, SCO2, SCRIB, SDHA, SDHB, SGMS1, SLC16A1, SLC20A2, SLC25A10, SLC25A12, SMIM19, SMIM26, SNX16, SPG7, SPRR3, SYTL1, TACSTD2, TGM1, TIMM10, TMEM154, TMEM70, TMTC2, TRIM29, TSLIG3C, TUFM, TXNRD2, UQCR10, UQCR11, UQCRB, UQCRC1, UQCRC2, UQCRFS1, UQCRQ, VDAC3, VPS4B, WARS2, XPNPEP3, ZNF395, ZNF74
Column: 43018_2022_510_MOESM2_ESM.xlsx-Tab_60_-_Supplementary_Table_7o-Unnamed_4
Caption: activities as general features for BRCA categorization (Extended Data Fig. 8a,b and Supplementary Tables **1f,g**)  Supplementary Tables 1–12

Genes (142): ABHD11, ACAD10, ACOX1, ADCK5, AHSA1, ALDOA, ALKBH1, ARPC1A, ATP13A4, ATP5F1A, ATP5F1B, ATP5F1C, ATP5ME, ATP5MJ, ATP5PB, ATP5PD, ATP5PF, ATP5PO, BSG, CADM4, CALML3, CDC50B, COMTD1, COQ6, COX4I1, COX5A, COX5B, COX6C, COX7A2, COX7A2L, CYC1, DLST, DMAC2L, DNAJA3, ELOVL1, FAM162A, FAM91A1, FDXR, FUT3, GADD45GIP1, GBP6, GOLGA7, GPHN, GRHL3, GRPEL1, GSTP1, GSTZ1, HIGD1A, HK2, HMGCL, HOOK1, IBA57, IL36RN, IMMT, ISCA2, KLF4, LLGL2, MAP7, MARK2, MCAT, MCCC2, MDH2, MEMO1, METTL8, MRPL11, MRPL15, MRPL4, MRPL43, MRPL46, MRPL48, MRPL50, MRPL58, MRPS15, MRPS17, MRPS18B, MRPS21, MRPS22, MRPS25, MRPS26, MRPS34, MT-ATP8, MTRF1L, NDRG1, NDUFA5, NDUFAB1, NDUFB6, NHERF1, NHSL1, NIPSNAP1, NLRX1, NT5C, NUDT8, OGDH, OXR1, PAK1, PAX9, PDHX, PDP1, PGAM1, PLXNB1, PTCD3, PTPN3, PYCR3, RELCH, RGMA, RIDA, SCO2, SDHA, SDHB, SGMS1, SLC20A2, SLC25A10, SLC25A12, SMIM19, SMIM26, SNX16, SPG7, SPRR3, SYTL1, TACSTD2, TGM1, TIMM10, TMEM154, TMEM70, TMTC2, TRIM29, TSLIG3C, TUFM, TXNRD2, UQCR10, UQCR11, UQCRB, UQCRC1, UQCRC2, UQCRFS1, UQCRQ, VDAC3, VPS4B, WARS2, XPNPEP3, ZNF395, ZNF74
Column: 43018_2022_510_MOESM2_ESM.xlsx-Tab_60_-_Supplementary_Table_7o-Unnamed_5
Caption: activities as general features for BRCA categorization (Extended Data Fig. 8a,b and Supplementary Tables **1f,g**)  Supplementary Tables 1–12

Genes (150): ACTL6A, AQR, BIRC5, CCNK, CDK2, CELF1, CHAF1A, CHAF1B, CHD4, CHEK1, CHERP, CHTF18, CIT, CPSF1, CPSF2, CPSF3, CTR9, CWC22, DDX23, DDX49, DDX56, DEK, DGCR8, DHX8, DHX9, DSCC1, DTL, ECT2, EHMT2, ELAVL1, FANCD2, FANCI, FEN1, GMNN, GMPS, GTF3C1, GTF3C2, GTF3C3, GTF3C4, HEATR1, HELLS, HNRNPM, IMP4, IWS1, KAT7, KDM1A, KDM3A, KIF11, KIF20A, KIF22, KIF23, KIF4A, KIFC1, KNSTRN, LUC7L3, MCM2, MCM3, MCM4, MCM5, MCM6, MCM7, MED1, MGA, MMS22L, MORC2, MRTO4, MSH2, MSH6, NCAPD2, NCAPD3, NCAPG, NCAPG2, NCAPH, NCAPH2, NDC80, NONO, NUF2, NXF1, ORC2, ORC3, ORC4, ORC5, PAF1, PCNA, PES1, PNN, POLA1, POLD2, POLE, POLR2E, PPIG, PRC1, PRIM1, PRIM2, PRP4K, PRPF19, PRPF4, PRPF40A, PRPF8, PTTG1, RACGAP1, RAE1, RBM12, RBM14, RFC2, RFC3, RFC4, RFC5, RIF1, RNMT, SF3B1, SKA1, SMARCA5, SMC2, SMC4, SMPD4, SNRNP200, SPAG5, SPC24, SPC25, SRRT, SSRP1, SUPT6H, SYMPK, THOC2, TIPIN, TOP2A, TOPBP1, TPX2, TTK, UHRF1, URB1, USP39, UTP15, UTP20, WDHD1, WDR12, WDR33, WDR5, WIZ, WTAP, XAB2, XPO5, ZMYM2, ZNF318, ZNF326, ZNF638, ZNF687, ZNF768, ZWILCH
Column: 43018_2022_510_MOESM2_ESM.xlsx-Tab_60_-_Supplementary_Table_7o-Unnamed_8
Caption: activities as general features for BRCA categorization (Extended Data Fig. 8a,b and Supplementary Tables **1f,g**)  Supplementary Tables 1–12

Genes (134): ACTL6A, AQR, CCNK, CDK2, CELF1, CHD4, CHERP, CIT, CPSF1, CPSF2, CPSF3, CTR9, CWC22, DDX23, DDX49, DDX56, DEK, DGCR8, DHX8, DHX9, DSCC1, ECT2, EHMT2, FANCD2, FANCI, FEN1, GMPS, GTF3C1, GTF3C2, GTF3C3, GTF3C4, HEATR1, HELLS, IMP4, IWS1, KAT7, KDM1A, KDM3A, KIF11, KIF20A, KIF22, KIF23, KIF4A, KIFC1, KNSTRN, LUC7L3, MCM2, MCM3, MCM4, MCM5, MCM6, MCM7, MED1, MGA, MMS22L, MORC2, MRTO4, MSH2, MSH6, NCAPD3, NCAPG, NCAPG2, NCAPH, NCAPH2, NDC80, NONO, NUF2, NXF1, ORC2, ORC3, ORC4, ORC5, PAF1, PCNA, PES1, PNN, POLA1, POLD2, POLE, POLR2E, PPIG, PRC1, PRIM1, PRPF19, PRPF4, PRPF40A, PRPF8, RACGAP1, RAE1, RBM12, RBM14, RFC2, RFC3, RFC4, RFC5, RIF1, RNMT, SF3B1, SKA1, SMARCA5, SMC2, SMC4, SMPD4, SPAG5, SPC24, SPC25, SRRT, SSRP1, SUPT6H, THOC2, TIPIN, TOP2A, TOPBP1, TPX2, TTK, UHRF1, URB1, USP39, UTP15, UTP20, WDHD1, WDR12, WDR33, WDR5, WIZ, WTAP, XAB2, ZMYM2, ZNF318, ZNF326, ZNF638, ZNF687, ZNF768, ZWILCH
Column: 43018_2022_510_MOESM2_ESM.xlsx-Tab_60_-_Supplementary_Table_7o-Unnamed_9
Caption: activities as general features for BRCA categorization (Extended Data Fig. 8a,b and Supplementary Tables **1f,g**)  Supplementary Tables 1–12

Genes (107): ACTA1, ACTB, ACTN2, ACTN4, AHNAK, ALDOC, ANKIB1, APBA3, ARHGAP26, ARHGEF7, BAD, CAMSAP2, CBFB, CBR3, CCDC102A, CCDC61, CD44, CDC42BPB, CDK18, CDKN1C, CEP128, CEP170, CKAP4, CLTA, CNOT12, CTNND1, DENND1B, DENND5B, DLC1, DOCK6, EEF1D, ELK3, ENC1, EPB41, EVA1B, EXOC8, FAM193A, FARP1, FOXO1, GOLIM4, GOLM1, GPR84, HDGFL3, HIC1, HIVEP3, HSPA12B, HYOU1, IFNGR1, ITGA3, KIF1C, KIF21B, KLC1, KRT18, LAD1, LASP1, LDHA, LIMCH1, LIMD1, LMCD1, MAP2K6, MAP3K20, MARK2, MAST2, MBP, MIA3, MYH10, PAK2, PALMD, PEA15, PIEZO1, PIP5K1A, PITPNM2, PLCB3, PLEKHA6, PPIP5K1, PRR14, RALGPS2, RAP1GAP2, RASGRP2, REPS1, RICTOR, ROCK1, RWDD2B, SAFB2, SDF4, SET, SH3BP4, SLC38A10, SOD3, SOS1, STAT5B, STON2, TAOK2, TBCB, TCF21, TNIK, TP53I11, TPM1, TPMT, TSC2, USP8, WWC3, YAP1, ZBTB1, ZBTB47, ZNF185, ZSWIM8
Column: 43018_2022_510_MOESM2_ESM.xlsx-Tab_62_-_Supplementary_Table_7q-Unnamed_1
Caption: activities as general features for BRCA categorization (Extended Data Fig. 8a,b and Supplementary Tables **1f,g**)  Supplementary Tables 1–12

Genes (129): ABL1, AHCTF1, AHNAK, AHNAK2, AMOTL1, ANK3, ARHGAP12, ARHGAP45, ARHGEF17, ARID1A, BABAM1, BAZ1A, BCL11B, C6orf132, CAMSAP1, CANX, CBL, CCDC137, CCDC86, CDC42BPG, CHAMP1, CNKSR3, CNOT12, COBL, COBLL1, CRYBG1, CSNK1D, CTDSPL, DAB2IP, DDX24, DEPDC5, DIDO1, DLG5, DNAJC2, DROSHA, DTX3L, DVL3, EEIG1, EIF4G1, ELL, EPB41, EPB41L1, EPB41L3, ERBB2, ERBB3, ERBIN, EXPH5, FAM169A, FAM53B, FLNA, FMNL1, FOXE1, FOXK1, GRIP1, INF2, IRF2BP1, IRX5, ITPR3, ITPRID2, JCAD, JUN, KIAA1671, KMT2C, KRT2, LCP2, LSR, LUZP1, MICALL2, MKNK2, MSL2, NFIC, NHSL1, NHSL3, NOSIP, OXSR1, PCDH7, PLEKHA7, PLPP3, PML, PPFIA3, PPL, PRRC2B, R3HDM2, RANBP3, RAPGEF1, RASSF7, RBM10, RBM33, RBMX, RBMXL1, REPS1, RGS14, RGS3, RICTOR, RIF1, RRM2, SACK1C, SACK1H, SEC16A, SH3BP4, SH3BP5L, SIK3, SIRT2, SLC4A1AP, SRGAP1, SRRM2, STK10, SVIL, SYMPK, TANC1, TCF20, TFE3, TGS1, TJP1, TJP2, TMEM134, TNS2, TRIM24, TRIOBP, TSC22D4, TXNRD3, UIMC1, WDR13, XPO4, YRDC, ZDHHC5, ZKSCAN1, ZNF318, ZNF609
Column: 43018_2022_510_MOESM2_ESM.xlsx-Tab_62_-_Supplementary_Table_7q-Unnamed_5
Caption: activities as general features for BRCA categorization (Extended Data Fig. 8a,b and Supplementary Tables **1f,g**)  Supplementary Tables 1–12

Genes (109): AHCTF1, AHNAK, AHNAK2, AMOTL1, ANK3, ARHGAP12, ARHGAP45, ARHGEF17, ARID1A, BABAM1, BAZ1A, C6orf132, CAMSAP1, CBL, CCDC137, CCDC86, CDC42BPG, CHAMP1, CNKSR3, CNOT12, COBLL1, CTDSPL, DAB2IP, DDX24, DEPDC5, DIDO1, DLG5, DNAJC2, DROSHA, DTX3L, DVL3, EEIG1, ELL, EPB41, EPB41L1, EPB41L3, ERBB2, ERBB3, FAM169A, FAM53B, FLNA, FMNL1, FOXE1, FOXK1, GRIP1, INF2, IRF2BP1, IRX5, ITPR3, ITPRID2, JCAD, KIAA1671, KMT2C, LCP2, LUZP1, MICALL2, MSL2, NHSL1, NHSL3, NOSIP, OSR1, PCDH7, PLEKHA7, PLPP3, PML, PPFIA3, PPL, PRRC2B, R3HDM2, RANBP3, RAPGEF1, RASSF7, RBM10, RBM33, RBMX, RBMXL1, REPS1, RGS14, RGS3, RICTOR, RIF1, RRM2, SACK1C, SACK1H, SEC16A, SH3BP4, SH3BP5L, SIK3, SIRT2, SLC4A1AP, SRGAP1, SRRM2, STK10, SVIL, TANC1, TCF20, TFE3, TJP2, TMEM134, TRIM24, TSC22D4, TXNRD3, UIMC1, WDR13, YRDC, ZDHHC5, ZKSCAN1, ZNF318, ZNF609
Column: 43018_2022_510_MOESM2_ESM.xlsx-Tab_62_-_Supplementary_Table_7q-Unnamed_6
Caption: activities as general features for BRCA categorization (Extended Data Fig. 8a,b and Supplementary Tables **1f,g**)  Supplementary Tables 1–12

Genes (130): ACTN4, ANAPC5, ANKRD12, APIP, ASPM, ASXL2, ATP13A1, BACC1, BCAS3, BCLAF3, BRCA1, CARMIL1, CCDC14, CDAN1, CDK11A, CDK13, CENPC, CHAMP1, CLK2, CRAMP1, CTNNB1, CTNND2, DCLRE1A, DDX19A, DEAF1, DFFA, DGCR8, DOCK7, DPYSL3, EDC4, EIF3H, EIF4B, EML4, EPC2, EZR, FBRSL1, FLNB, GON4L, HADHA, HDGF, HEXIM2, HMGA1, HMGXB4, HNRNPD, HNRNPF, HNRNPL, ILF3, INO80B, JARID2, JUP, KIF20B, KPNB1, KTN1, LARP4B, LENG8, LMNB1, LMNB2, LRCH3, MAPT, MCM9, MED13L, MLLT1, MRE11, MSL1, NAA10, NBN, NCBP3, NCKAP5L, NCOR2, NFIL3, NFRKB, NOP58, NRF1, NUP210, PABPC1, PALB2, PDLIM4, PEBP1, PI4KB, PPP1R12A, PRR12, PSMC1, PSMD1, PTPN2, RANBP2, RBBP5, RBBP8, RBBP8NL, RBMX, RBMXL1, RGPD1, RNF168, RPAP1, RPL12, RPLP2, RPS10, RRP36, RSL1D1, SCAF11, SCML2, SERBP1, SETDB1, SH3PXD2A, SIPA1L1, SKA3, SPEN, SRFBP1, SRRM2, TAF15, TCOF1, TICRR, TMEM201, TMEM209, TMEM214, TNRC18, TOP1, TP53BP1, TRA2A, TRIP12, TSLIG2, TTF2, UCKL1, VPS4A, VPS72, XRCC6, YBX1, YEATS2, ZC3HC1, ZNF335, ZNF608
Column: 43018_2022_510_MOESM2_ESM.xlsx-Tab_62_-_Supplementary_Table_7q-Unnamed_10
Caption: activities as general features for BRCA categorization (Extended Data Fig. 8a,b and Supplementary Tables **1f,g**)  Supplementary Tables 1–12

Genes (114): ACTN4, ANAPC5, ANKRD12, APIP, ASPM, ASXL2, ATP13A1, BACC1, BCAS3, BCLAF3, BRCA1, CARMIL1, CCDC14, CDAN1, CDK11A, CDK13, CENPC, CHAMP1, CLK2, CRAMP1, CTNNB1, CTNND2, DCLRE1A, DDX19A, DEAF1, DFFA, DGCR8, DOCK7, DPYSL3, EDC4, EIF4B, EML4, EPC2, FBRSL1, FLNB, GON4L, HADHA, HDGF, HEXIM2, HMGA1, HMGXB4, INO80B, JARID2, JUP, KIF20B, KPNB1, KTN1, LARP4B, LENG8, LRCH3, MCM9, MED13L, MLLT1, MRE11, MSL1, NAA10, NCBP3, NCKAP5L, NCOR2, NFIL3, NFRKB, NOP58, NRF1, NUP210, PALB2, PDLIM4, PEBP1, PI4KB, PPP1R12A, PRR12, PSMC1, PSMD1, PTPN2, RANBP2, RBBP5, RBBP8NL, RBMX, RBMXL1, RGPD1, RNF168, RPAP1, RPL12, RPLP2, RPS10, RRP36, RSL1D1, SCAF11, SCML2, SERBP1, SETDB1, SIPA1L1, SKA3, SPEN, SRFBP1, SRRM2, TAF15, TCOF1, TICRR, TMEM201, TMEM209, TMEM214, TNRC18, TOP1, TRA2A, TRIP12, TTF2, UCKL1, VPS4A, VPS72, YBX1, YEATS2, ZC3HC1, ZNF335, ZNF608
Column: 43018_2022_510_MOESM2_ESM.xlsx-Tab_62_-_Supplementary_Table_7q-Unnamed_11
Caption: activities as general features for BRCA categorization (Extended Data Fig. 8a,b and Supplementary Tables **1f,g**)  Supplementary Tables 1–12

Genes (149): ACYP2, ALKBH7, ANAPC11, ARPC3, ATP5MF, ATP5MG, ATP5MJ, ATP5MK, ATP5PD, ATP6V1F, BLOC1S1, BNIP1, BOLA2, BUD31, C19orf53, C8orf76, CCDC167, CCNQ, CHCHD1, CHCHD2, CHCHD5, CIAO2B, CMC1, CMC2, CNIH4, COA3, COA5, COMMD1, COMMD3, COMMD7, COPS9, COX14, COX4I1, COX5B, COX6A1, COX6B1, COX7A2, COX7A2L, COX7B, COX8A, COXFA4, CRIPT, DGUOK, DPM3, DPY30, ELOB, ELOC, EMC3, EXOSC1, FAU, FIS1, GEMIN6, GON7, HIGD2A, HINT1, HSBP1, KGD4, KRTCAP2, LAMTOR5, LSM10, MCRIP2, MED31, MEMO1, METTL26, MIEN1, MRPL13, MRPL22, MRPL27, MRPL43, MRPL53, MRPL54, MRPL57, MRPL58, MRPS15, MRPS23, MRPS33, NAA10, NDUFA1, NDUFA11, NDUFA12, NDUFA13, NDUFA2, NDUFAB1, NDUFB1, NDUFB10, NDUFB11, NDUFB2, NDUFB7, NDUFB9, NDUFC1, NDUFV2, NENF, NHP2, NUDCD2, ORMDL2, OST4, OXSM, PAM16, PDZD11, PFDN5, PRADC1, PRDX5, PSMG3, PTRHD1, PTS, RBX1, RNF113A, RNF181, ROMO1, RPL26L1, RPL39, SAP18, SAR1B, SCNM1, SELENOK, SLC50A1, SNRPD2, SNRPG, SRA1, SUCLG1, SUPT4H1, THOC7, TIMM10, TIMM17B, TIMM8B, TIMM9, TMA7, TMED3, TMEM183A, TMEM208, TMEM223, TMEM258, TMEM42, TRAPPC2L, TRAPPC5, TRPT1, UBL5, UQCC2, UQCC3, UQCR10, UQCR11, UQCRQ, UXT, VAMP8, VPS29, WDR83OS, YAE1, ZNF593, ZNHIT1
Column: 43018_2022_510_MOESM2_ESM.xlsx-Tab_64_-_Supplementary_Table_7s-Unnamed_3
Caption: activities as general features for BRCA categorization (Extended Data Fig. 8a,b and Supplementary Tables **1f,g**)  Supplementary Tables 1–12

Genes (145): AARD, ABTB3, ADCY2, AKT3, ANKS1B, ANO5, AP3B2, APBB1, ARHGAP44, ASTN2, ATP1A3, ATP6V0E2, ATP7B, ATXN7L3B, BEX1, BEX2, BEX4, BRSK2, C2orf72, C3orf18, CABP1, CDK5R2, CHGA, CHGB, CHRNB2, CLIP3, CNKSR2, CNR1, COL26A1, COL9A1, CPEB1, CPLX2, CPNE4, CRHR1, CYFIP2, DACH1, DIRAS1, DLGAP3, DPYSL5, DTX1, DTX3, DUSP15, ECEL1, EEF1A2, EHD3, EID1, ENHO, F2RL2, GATA4, GDF1, GLRB, GNAO1, GNAZ, GPRASP3, GRIA2, GRIK3, HMX1, HPCAL4, IFT27, JPH3, KCNA6, KCNN1, KIF3C, KIF5A, KSR2, LCLAT1, LINGO1, LMX1B, MAGI2, MANEAL, MAP1A, MAPT, MPP2, MYEF2, NCAM1, NCOA1, NEO1, NLGN1, NLGN4X, NPY1R, NRSN1, NRXN2, OBSL1, PALM, PAX2, PCSK1N, PDZD4, PEG10, PIANP, PODXL2, POMGNT2, PPP1CB, PPP1R9A, PPP2R1A, PREPL, PRRG3, RASL10B, RETREG2, RFX4, RIMS4, RND2, RSPO4, RTL5, RTL6, SALL2, SARM1, SCAMP5, SCG3, SCN3B, SCN5A, SEZ6L, SFRP1, SGSM1, SHISA4, SLC8A2, SMOC2, SNPH, SOCS5, SPTBN4, SRRM4, ST8SIA2, SULT4A1, SVOP, SYT13, SYT14, SYT5, TAC1, TAFA4, TCL1B, TMEM151A, TMEM179, TMEM200C, TMOD2, TRIM68, TRO, UNC80, USP30, USP51, VWA5B2, WASF3, WFS1, ZDHHC22, ZMYM3, ZNF287, ZNF853
Column: 43018_2022_510_MOESM2_ESM.xlsx-Tab_64_-_Supplementary_Table_7s-Unnamed_6
Caption: activities as general features for BRCA categorization (Extended Data Fig. 8a,b and Supplementary Tables **1f,g**)  Supplementary Tables 1–12

Paper: PMC9970878 (part 6 of 7)
